Paper: PMC12243091
Gene lists read by software from the paper's tables and supplementary files (Rummagene). Names were converted to human gene symbols, whatever the organism studied; row order is not kept.

Column: ct5c00514_si_001.pdf-1-S9
Genes (10): FAU RPS13 RPS15 RPS17 RPS18 RPS20 RPS21 RPS24 RPS25 RPS29
